Gene lists read by software from the paper's tables and supplementary files (Rummagene). Names were converted to human gene symbols, whatever the organism studied; row order is not kept.

Genes (33): CD226 TYK2 IL7R INS NAA25 ERBB3 PGM1 IL10 BACH2 CD69 PTPN2 CENPW C1QTNF6 HLA-C PTPN22 RGS1 CTSH ORMDL3 IL2 IFIH1 COBL RNLS CLEC16A SH2B3 CDK2 CTLA4 GLIS3 CCR5 IL27 DLK1 CLEC2D IL2RA PRKCQ
Column: v1.xml-Table_1-Unnamed_2

Paper: PMC2946241
